Paper: PMC12208895
Gene lists read by software from the paper's tables and supplementary files (Rummagene). Names were converted to human gene symbols, whatever the organism studied; row order is not kept.

Column: 41375_2025_2594_MOESM2_ESM.pdf-0-HCK
Genes (18): ALK, BTK, CSK, DDR1, ERBB3, FGFR2, FLT3, IGF1R, LTK, MATK, NTRK1, NTRK2, NTRK3, PTK2, PTK2B, TEC, TXK, ZAP70

Column: 41375_2025_2594_MOESM3_ESM.pdf-0-Kinase_Name
Genes (25): ARAF, BRAF, CDK10, CDK14, CDK15, CHEK1, CILK1, COQ8A, DAPK2, DAPK3, DCLK1, MAPK14, MAPK15, MAPK3, MAPKAPK2, MAPKAPK3, PAK1, PKD1, PRKG1, PRKX, RPS6KA3, RPS6KA4, RPS6KA5, RPS6KC1, SGK2

Column: 41375_2025_2594_MOESM3_ESM.pdf-1-IKK_alpha
Genes (27): ATR, CDK17, CDK2, CDK3, CDK4, CDK5, CDK6, CDK7, CDK9, CDKL1, CDKL2, CDKL5, CHEK2, MAPK1, MAPK10, MAPK7, MAPK8, MAPK9, PRKG2, RAF1, ROCK1, ROCK2, RPS6KA2, RPS6KL1, SGK1, TBK1, TEX14

Column: 41375_2025_2594_MOESM4_ESM.pdf-0-Kinase_Name
Genes (27): ALK, BLK, BTK, ERBB3, FGFR1, FGFR2, FGFR3, FGFR4, FLT1, FLT4, FRK, HCK, IGF1R, INSRR, JAK2, JAK3, LTK, MATK, NTRK1, NTRK2, NTRK3, PTK2, PTK2B, TEC, TXK, YES1, ZAP70

Column: 41375_2025_2594_MOESM5_ESM.pdf-1-ERK2
Genes (27): ATR, CDK10, CDK17, CDK2, CDK3, CDK4, CDK5, CDK6, CDK7, CDKL1, CDKL5, CHEK1, DAPK2, DAPK3, DCLK1, MAPK10, MAPK15, MAPK8, MAPK9, MAPKAPK2, MAPKAPK3, RAF1, RPS6KA3, RPS6KA4, RPS6KC1, SGK2, TEX14
